Paper: PMC11267634
Gene lists read by software from the paper's tables and supplementary files (Rummagene). Names were converted to human gene symbols, whatever the organism studied; row order is not kept.

Column: ECE3-14-e70042-s005.xlsx-Table_S6-Unnamed_27
Genes (91): ABCB4, ABCC9, ADCY9, ANAPC16, ANK1, ANXA7, APEH, APOH, ARAP1, ARL4A, ASAH1, ASPG, ATF7, BRD3, BRD8, C2CD5, CFAP221, CPEB4, CROCC, CRY2, CTH, DTNB, EGFR, EPN1, EXOC1, FANCM, FBLN5, FCN2, FCSK, FGD5, GATD1, GBA2, GCDH, GFI1B, GFPT1, HERC6, HGS, HUWE1, IGFBP4, IRF2, ITGAM, ITSN2, KDM4A, KIF2C, KLC1, KMT2B, LMO7, LNX2, LRIF1, LTBP1, MAPT, MBNL1, MED22, MFAP4, MKLN1, MX2, NAGS, NDST2, NFYC, NOP56, ORC3, PANK2, PARD3, PATJ, PDXK, PEX1, PYGO1, QSOX2, RBM23, RBM39, SCRIB, SHPRH, SMG7, SPTBN1, SRRD, SULT1C2, TFR2, TMT1A, TNIK, TRIP12, TSC2, TTC7B, USF1, VEGFA, WWC2, XDH, XPC, ZFR, ZG16, ZMIZ1, ZMYM4

Column: ECE3-14-e70042-s005.xlsx-Table_S6-Unnamed_28
Genes (94): ABCC9, AGA, ANK1, ARAP1, ARHGDIB, ASNSD1, ATF7, BRD3, C6orf132, CAPN1, CCDC125, CDK11B, CFAP221, COL5A1, CORO1A, CROCC, CYP24A1, CYTH2, DMTN, DTNB, EIF4G3, EXOC1, FANCM, FBP1, FCN2, FGD5, GATD1, GCDH, GFPT1, GLYATL1B, GOT1, GPLD1, HERC6, HGS, HUWE1, IARS1, IFNGR2, IGFBP4, IL13RA2, INPP5K, IRF2, ITSN2, KIF13A, KLC1, KMT2B, LMO7, LNX2, LRIF1, LTBP1, MAP4K4, MAPT, MARCHF7, MBNL1, MFAP4, MKLN1, NOP56, PANK2, PARD3, PATJ, PCMT1, PDXK, PEX1, PNP, PRP4K, PXN, PYGO1, RAPGEF2, RBM23, RICTOR, SH3BP2, SHPRH, SIGLEC1, SLC13A5, SLC4A10, SLC6A6, SMARCC1, SMG7, SPTBN1, SPTBN4, SRRD, ST3GAL1, TFCP2L1, TFR2, TMT1A, TNS2, TSC2, TTC7B, UPF3B, USP54, VEGFA, XDH, XPC, ZMYM4, ZMYND8

Column: ECE3-14-e70042-s005.xlsx-Table_S6-Unnamed_33
Genes (89): ABCB4, ABCC9, ADCY9, ANAPC16, ANK1, ANXA7, APEH, APOH, ARL4A, ASAH1, ASPG, ATF7, BRD3, BRD8, C2CD5, CFAP221, COG4, CPEB4, CROCC, CTH, DTNB, EGFR, EPN1, EXOC1, FANCM, FBLN5, FCN2, FGD5, GATD1, GBA2, GCDH, GFI1B, GFPT1, HERC4, HERC5, HGS, HUWE1, IGFBP4, IRF2, ITGAM, ITSN2, KDM4A, KIF2C, KLC1, KMT2B, LMO7, LNX2, LRIF1, LTBP1, MAPT, MBNL1, MED22, MFAP4, MOS, MX2, NAGS, NDST2, NFYC, NOP56, PANK2, PARD3, PATJ, PDXK, PEX1, PYGO1, QSOX2, RBM23, SCRIB, SHPRH, SMG7, SPTBN1, SRRD, SULT1C2, TFR2, TMT1A, TNIK, TRIP12, TSC2, TTC7B, UBE2S, USF1, VEGFA, WWC2, XDH, XPC, ZFR, ZG16, ZMIZ1, ZMYM4

Column: ECE3-14-e70042-s005.xlsx-Table_S6-Unnamed_34
Genes (89): ABCC9, ADAM28, AGA, ANK1, APEH, ARHGDIB, ASNSD1, ATF7, BRD3, C6orf132, CAPN1, CCDC125, CFAP221, COG4, COL5A1, CORO1A, CROCC, CYP24A1, DMTN, DTNB, EIF4G3, EXOC1, FANCM, FCN2, FGD5, FNDC3A, GATD1, GCDH, GLYATL1B, GOT1, GPLD1, HERC5, HGS, HUWE1, IARS1, IFNGR2, IGFBP4, IL13RA2, INPP5K, IRF2, ITSN2, KIF13A, KLC1, KMT2B, LMO7, LNX2, LRIF1, LTBP1, MAP4K4, MAPT, MARCHF7, MBNL1, MFAP4, MOS, NOP56, PANK2, PARD3, PATJ, PDXK, PEX1, PXN, PYGO1, RAPGEF2, RBM23, RICTOR, SH3BP2, SHPRH, SIGLEC1, SLC13A5, SLC4A10, SMARCC1, SMG7, SPTBN1, SPTBN4, SRRD, ST3GAL1, TFR2, TMT1A, TNS2, TSC2, TTC7B, UPF3B, USP54, VEGFA, XDH, XPC, ZC3HAV1L, ZMYM4, ZMYND8
